Paper: PMC11329632 (part 2 of 5)
Source: Rummagene, which extracts columns of genes from supplementary tables. Genes are given as human symbols even where the study used another organism, and not in the table's order.

Column: 41419_2024_6969_MOESM3_ESM.pdf-27-CHMP5
Genes (88): ATP6V1D, ANGPTL4, FANCC, BTN2A2, LARP1B, SPTSSA, BRI3BP, RIC1, NAT10, LPIN1, APOBEC3H, SLC26A11, NDST1, TMEM209, HEXB, DNAJA1, SPINK5, PDE4C, ARHGAP40, OSBPL6, NFKBIA, PPIB, PHF13, DNAJC10, IGSF8, DHX38, RALB, ZFYVE27, CDK12, UTRN, PRR5L, BLZF1, REPIN1, MYH16, SLC43A1, CHST12, TNS3, ETV4, NMNAT1, KDM5B, MAN2A1, EED, FAM53B, PDLIM2, NUP93, GTF2B, ANKK1, ALKBH2, CLMN, CFD, TMEM167A, ETNK1, PRXL2C, POU2F2, BRIP1, TOMM40, EZH1, TARS2, PSG4, GCNT3, DDX6, ERLIN2, SH3BP2, MYO18A, ATP5MG, NMRAL1, SRRM1, NUP85, ASB1, TTC17, TEAD3, ALDH3A1, IGF2R, FN3KRP, STX5, NUP50, DNER, TNNT1, KDM7A, TM7SF2, SAMD8, EPHX3, FIRRM, BOC, FOXL1, CCDC142, EIF4A3, TMEM43

Column: 41419_2024_6969_MOESM3_ESM.pdf-28-MPG
Genes (82): BOK, SCLT1, CCDC18, USP35, KLHDC2, ATP13A1, PNMA8A, SPECC1, ZC3HAV1L, MYBL2, ICAM5, KLF5, PTGES2, TUFT1, STXBP3, ZBTB4, STOX1, SPEN, HMGA1, PPP2R5B, PSME2, OAS2, ZBTB14, PFN1, FGFRL1, C1orf210, NCAPG2, DNAJB2, EIF2B1, PCYOX1, HNRNPH1, CSNK2B, GNB4, RASSF7, C19orf47, PM20D2, ADCY9, HPSE, MX1, COG4, H2AZ2, EVC2, NIF3L1, INAFM2, GCNT1, DNAJC2, LRP10, PRMT1, PLXNB3, ACD, SMAD3, VWA5A, SMS, MAPK12, IKZF2, PAQR6, LLGL2, SNRNP40, KIAA1191, PHF20, TUBGCP6, BECN1, ANKRD42, PRKDC, TNK2, S100A14, PTPN14, MDH1, ACOT7, CARD19, SPIN1, SH2D2A, ARRDC1, KLK11, LRPPRC, PEX16, MANF, LIMD1, FOSL1, SPPL2B, IPO13, ELF3

Column: 41419_2024_6969_MOESM3_ESM.pdf-29-TMEM158
Genes (84): RPL13, MICAL3, SERBP1, UHMK1, LIPA, BICDL2, SLC25A42, GTF2IRD1, PPCS, FAM53C, AFAP1, ZMAT2, CGAS, SNX24, MCHR1, INPP4A, PITRM1, PPIH, TBK1, CTPS1, LAMA1, EXOSC9, SERTAD2, VAMP8, TESK2, ZNF703, TMED2, DVL2, RUMY1, ZNRF2, ZC3H14, AHSA1, ZDHHC16, C1orf122, CCNQ, SLC25A46, LMNA, SLC75A1, NODAL, SLC2A12, CCDC112, ARID4B, GOLGA2, AKIRIN1, TTLL12, TAF4, CWH43, RIC3, GOLGA8B, ASAP3, HS3ST1, CCNA1, TPM3, COX11, DUSP2, HECTD3, ARL11, KCNS2, CCNE1, R3HCC1, EVI5L, PINLYP, HAUS4, LARGE1, PKP2, FANCA, PLCB2, FAM234A, RAET1L, NEK3, TMEM67, BBS2, TLR3, TBCB, C1orf216, ADAMTSL5, TMEM52, TRABD, ARHGEF10L, TSPAN11, GPATCH2L, EIF2S2, CPNE2, CCDC88A

Column: 41419_2024_6969_MOESM3_ESM.pdf-30-RNF165
Genes (84): HAGHL, RAB11FIP1, ANAPC1, H1-0, WARS1, APAF1, BEX2, MTDH, LONRF1, SLC6A9, MCM8, LACTB2, PPP2CB, ACAD8, CENPP, ALPK3, PAK4, CGRRF1, YEATS2, SCLY, CALU, TSC22D4, MNT, CPAP, PTS, NUP188, PTK2, TOR4A, IBTK, TMSB4X, TRMT61A, KIF24, U2AF2, GDE1, IRAK3, PARD3, NHERF2, ATG2A, CD164, PALMD, ELAPOR1, RMI2, ELOVL5, ALDH2, BCAT2, THEMIS2, TMED10, C15orf40, PPARGC1B, U2SURP, ATIC, SRD5A3, SOD2, GLRX3, MAN2B1, MND1, PSG5, ZCCHC8, RPE65, PTCH1, CD2AP, SLC46A1, NIT1, LRRC28, KDM2B, CCDC88C, EIF4A2, BORCS7, ELMO3, PPP4R3A, SACK1H, RAP1GDS1, DLAT, KLC3, C11orf68, EHD3, SPMIP5, HYOU1, DHODH, POLR1B, AP3M1, MYO19, GORASP2, KLHL20

Column: 41419_2024_6969_MOESM3_ESM.pdf-31-MCF2
Genes (85): GSDMB, PLA2G4A, HES4, KHSRP, SSNA1, ITGB1, SESN3, TRAPPC14, CCDC80, DOCK3, KHNYN, UBALD2, FDFT1, PDCD11, TUBB6, RNH1, ELK1, B3GALNT1, TLN2, GNPNAT1, ERCC1, C9orf72, SETD2, RFK, BICDL1, SUPT16H, FAM171A1, CNTROB, TAX1BP1, CCNB1IP1, ADGRA3, IRF6, NEBL, SMTN, AKR1B15, RPS27, UBE4A, FOXP1, ADNP, DSCC1, NARS1, CRTC1, SLC4A3, HIF1AN, ELFN1, ERMARD, SPC24, RPS20, MAPKAPK3, RPH3AL, ATP8B2, BRD7, SLFN11, THBS1, ZDHHC18, FAM120B, MYO1G, MTFR1, LZTS1, MDK, GHITM, ACTR3, MST1R, CXADR, PLEKHA1, RPL4, DCK, FBXO17, DYRK3, GRWD1, WASHC4, MBOAT2, ECH1, ELMOD3, RFC1, ANTKMT, POLR2L, TBCE, REEP3, CFAP74, STIP1, AGPAT1, PIK3R3, SLC35C1, UTP11

Column: 41419_2024_6969_MOESM3_ESM.pdf-32-PDXK
Genes (84): CHPF2, USP30, MRPL49, HLCS, LRSAM1, TGFBR2, CDC45, KAT5, CCK, TIMELESS, TOM1L2, GPI, KLHL25, TMEM38A, CNIH1, BAIAP2, BCS1L, GTPBP2, LYRM9, THBD, MANEA, ZMYND11, CENPN, HNRNPC, SF1, PHLDA2, TMEM107, CENPH, PTPN2, SAMD4A, ZRANB2, DDA1, PGM1, SEL1L3, HSPA2, BBS4, GMPR2, SRP72, RPL5, ARHGAP18, PRRC1, TPD52L1, PKN3, LCOR, GPC4, FAR1, AKAP9, SPATA33, MPST, CEACAM1, NPBWR1, LCE1F, TRPS1, CALB2, NMRK1, CD276, MGA, ERC1, FADS1, CDH1, WLS, GARIN5A, VPS35L, IFT172, SH3D19, TROAP, SLC25A45, EID1, KDELR1, ZBTB43, APPL2, BAG2, PICALM, SGPL1, PISD, AP2M1, NDUFAF4, ARRDC3, ID4, CIP2A, C5orf15, CATSPERG, FARP1, NEK8

Column: 41419_2024_6969_MOESM3_ESM.pdf-33-HYAL1
Genes (83): LIX1L, TMEM181, INTS6L, RB1, MED8, TDG, RASGRF1, RND3, GTF2A2, NPL, COL2A1, CHLSN, STK17A, MTMR10, VEGFC, ADORA2B, POLR1G, DOP1B, RNF25, ATAD5, BID, CHI3L2, ATG4B, FKBP11, MAP2, CMSS1, TRIM56, NR2C2AP, LPP, CORO2A, FLNB, GPR153, AHCYL1, PDE2A, MAP2K3, DIP2A, SLC4A7, ARK2N, TMX4, FMNL2, WDR45, HNRNPUL2, NPEPPS, MGAT4B, ETFRF1, USP36, C4B, SCAP, ENOX2, ZNF217, BMAL1, PAQR8, MANBAL, MAMDC4, ANK2, CYB5D2, TRIP10, TSLIG3A, PRSS8, GPR143, CKMT1A, HMG20B, RRAGA, FAM50B, HSBP1, MET, OS9, PFKL, CEBPZ, NFATC1, CAVIN1, BCL7B, NSUN5, PCMTD1, NDUFS5, CARHSP1, EDEM1, MRPL15, PPP6R2, TRIM4, DUOX2, APTX, ERLIN1

Column: 41419_2024_6969_MOESM3_ESM.pdf-34-TRAPPC6B
Genes (85): CASK, TGFBRAP1, KRT23, SFR1, ARHGAP21, OSBPL3, NACAD, APPL1, RORC, MAP3K9, ARSD, CSRNP2, LAYN, PDCD5, SLC2A13, EIF3L, ARPC1A, SLC16A14, ROBO1, NUFIP1, ATP6AP1, CORO6, MX2, MMP28, PCNP, ILRUN, DDX3Y, MACIR, PARPBP, TUSC2, RGP1, TRAFD1, VPS16, EHMT1, RNF20, ZNF783, ATAT1, RIPOR2, ZP3, CACHD1, ESD, NASP, DDOST, SELPLG, VSIR, BTG1, TGIF1, PIGO, PDIA3, SCOC, ANKRD27, AP4S1, ST6GALNAC2, UMAD1, THOP1, GAR1, USP10, KIAA1586, NUDT16L1, ARID1A, CNOT9, CNTLN, DGKH, STK32B, TMEM171, SKA2, SPAG7, ELOA, IRX3, GRTP1, ARVCF, ADSS2, DCAF5, HIRIP3, COG5, FAM222B, DBF4B, SOCS3, D2HGDH, HDAC4, CFDP1, GSPT1, KDELR3, PSMB4, TMUB2

Column: 41419_2024_6969_MOESM3_ESM.pdf-35-HSPA1A
Genes (87): SCYL1, BSPRY, RAB1A, SEC61A1, PTPRA, DRC11, USP19, KDM6A, SLC5A3, RIPOR1, CRNN, NR3C1, SLC49A4, CFAP410, L3MBTL1, FBXO28, MVP, GRHPR, C4orf46, UBA52, PLBD2, TTC9, SKIC2, TBCD, PLD2, ATP5PF, CUTC, USP24, SNU13, THG1L, CLUH, PI4KB, DUOX1, ITPR3, ZBTB7A, ATP6V1E2, TTF2, ACO2, SRPRB, DBT, KLHL24, RFX7, TMCC3, EFNA1, MACF1, RNPEPL1, SPRTN, SLC13A5, TET2, UQCRQ, ALDH18A1, MYCN, SLC25A30, NAA25, CCDC9, MBOAT7, GNB5, SELENBP1, TGFA, ASPG, LDHB, SEC31B, RPGRIP1L, HACL2, CCDC120, FAM91A1, STPG1, ARHGAP1, HES5, ZNF563, KCNG1, PRRC2C, COQ10B, TCEA3, BRPF3, TINCR, CNTNAP2, CNNM4, ZNF274, SCYL3, MPP3, CNTN1, CYS1, DEFB1, DMBT1, AP3S1, NTHL1

Column: 41419_2024_6969_MOESM3_ESM.pdf-36-SOS1
Genes (82): RFC2, MICB, OSCP1, WNK1, SPOCK1, FZR1, WRN, KEAP1, SLC1A6, TMEM179B, F5, ZNF525, TP53AIP1, WDR11, EBNA1BP2, TMEM147, LIG3, EHF, ABCC3, HSPD1, CBX5, CMTR1, ANXA11, CARD10, LONP2, TMEM161A, TTC12, WASF3, CCDC136, LRG1, DPAGT1, C1RL, KLHL9, PRDX1, STAMBPL1, PAIP2, MCRS1, AHCTF1, ZSWIM4, WFS1, RAB21, PLAC8, NUCB2, TRAP1, SOX9, HAX1, HOMEZ, RNF125, LAPTM4B, SLC25A4, DNPEP, CYP4F2, CPNE8, UTP4, PAFAH1B1, GNPTG, MYBBP1A, TRPC6, ATPAF2, SPMIP8, SLC44A5, ARHGEF40, CDC42EP4, NUP35, ASXL1, MCTP1, CLIP2, MYORG, SRGAP3, KAT6A, CTH, MORF4L1, ARPC1B, SRPX, PPP1R26, TMA16, PHKG2, SYAP1, TMA7, IFT122, IL17RC, NFE2L3

Column: 41419_2024_6969_MOESM3_ESM.pdf-37-PLEKHJ1
Genes (81): RAB32, NPRL3, ANO6, STK32C, PYROXD1, MED23, LARP4B, AP5M1, ERBIN, MIGA1, NARS2, MARK3, SIGMAR1, ADGRB2, PXDC1, TGM4, STK3, KNOP1, PCNX1, EPB41L2, ATP11A, SLC22A15, BTN3A1, SECISBP2L, DDX18, POLQ, SAMHD1, CYTH2, USP25, PLEK2, PSMG3, B4GALT4, PWWP2A, SH3BP4, MRPL12, CASP4, KCNC3, ITGA5, HCFC2, DIAPH3, WDR90, GRB10, SLC10A7, IL33R, GIPC1, BUB3, MARCO, HMGCS1, MCUR1, CTDSPL2, EEF1A1, NUDCD2, ARID1B, YIPF6, SMC6, SGMS1, EZR, INPP4B, DCST2, EMC3, ZNF790, KMT2C, CTCF, HYCC2, CCDC178, OSR2, QTMAN, NICN1, CBFA2T3, OPLAH, LZIC, WDR27, WWC1, TTC14, NDUFB9, TJP3, USB1, ENTR1, HTATSF1, TBC1D16, TSC1

Column: 41419_2024_6969_MOESM3_ESM.pdf-38-SURF2
Genes (87): ROCK2, FBXO4, GSE1, RBM18, EHD2, RTKN2, H2BC11, BRD9, TRAF5, SHFL, THEM4, MSH3, KIAA0586, TOLLIP, NIP7, CCDC122, FAM120A, NOL3, TBC1D13, FLVCR2, MTA1, COQ2, UBE2Q1, AP2A1, LARS1, RPS9, RAB8B, CLCN6, BCL11B, PIGC, DEGS2, ERCC4, LSM6, DGCR8, TXNRD3, QSOX1, KPLCE, BARX2, KRT80, MSTO1, OCIAD2, RPN2, UBE2E2, MYCBPAP, MRPL4, MLH3, ZNF566, MKKS, MRM2, DUSP7, EIF1AY, AP2B1, SLC44A3, CASP9, DYNLT1, WDR47, FRS2, HYAL3, ARHGEF12, LGALS9C, DCTPP1, HSD17B12, TMEM62, CSAD, HACD1, SLC29A4, RPN1, RCBTB2, KPNA1, PPP3CB, C17orf100, SSBP2, HDAC5, LRBA, IFIT3, LAPTM5, LRRC41, EP400, TCTA, ACADM, MYL5, SERTAD3, REL, SULT1E1, DDN, TMEM168, ME1

Column: 41419_2024_6969_MOESM3_ESM.pdf-39-COPA
Genes (84): NEIL2, SATB1, SMC5, FAM20C, KCTD12, TSEN34, PLXDC2, PEG10, CHTOP, SIAE, ONECUT3, CENPL, PDCD2L, UBXN4, KIAA1671, TAF1, HIVEP2, RTL8C, F12, ARID2, PLXNA3, TOR1AIP1, CACNB3, ITGB1BP1, ME2, HMBS, SLC7A4, WBP1, PLEKHM2, NFYB, VDR, EYA3, PJA1, UBE2E3, DNPH1, TCN1, MPZL2, MORF4L2, POF1B, DALRD3, UNC13A, H2AC25, ZSCAN4, ZKSCAN2, FOXO3, LBH, ZDBF2, MTO1, THNSL2, OGA, AMDHD2, MRPL32, GDPD2, ALOX12B, TXN, TRIO, DFFB, FBH1, MIEF2, ST6GALNAC4, B4GALNT4, NXPH4, MMP19, SCAND1, HEATR3, HPS1, MICAL2, HOXA9, PICK1, MMS22L, AHDC1, SETX, SLC25A32, EBPL, FUCA1, TMEM44, TIMM44, YAP1, FAM43A, SIL1, NPR2, USP49, ZGRF1, MTHFR

Column: 41419_2024_6969_MOESM3_ESM.pdf-40-DHRS9
Genes (85): ACAD10, NKIRAS2, FXN, PEX5, OAZ2, ICOSLG, C2orf81, TYRO3, RPL23, N4BP2, PER2, GAB1, TEDC2, PLIN3, IFIH1, RPS6KA1, ABR, VPS26C, SLC31A1, GTPBP4, PCCA, ZNF697, GOLGA8A, SSBP4, GTF2A1, RBFA, FAAP100, SLC22A3, STK39, RHOV, SLC11A2, LHFPL2, RAI14, KCTD1, WDR4, ARMC6, AMZ2, SSH3, RTL8A, ACER1, MTX3, SHROOM3, MED4, SMARCA5, ALDH1A3, EPOP, PLA2G4E, PASK, PRXL2A, CLP1, ACSL1, CLASRP, SPSB1, DDX11, PER1, ASB7, FYCO1, TNPO3, POU3F1, CERK, MYO1A, SLFN13, CACFD1, TENT5B, HERC1, HSD11B2, ST6GALNAC6, RPS14, ZBTB11, HUWE1, RAD54L, NECAP2, SLC30A6, SYT12, ZNF76, RALBP1, BLVRA, TMEM214, ING1, KIF16B, SHANK2, KRR1, HS1BP3, ZNF449, RELL2

Column: 41419_2024_6969_MOESM3_ESM.pdf-41-LINC01116
Genes (85): CLN6, TMEM14A, MBNL1, WNK3, ZNF396, ZFP36L2, FA2H, CA13, ATOX1, OXTR, ACOT11, MANEAL, UBE2L6, PTPN23, STRAP, SLC13A3, MAML2, GFUS, BASP1, ZNF639, CA9, ZWINT, KPNA3, HIF3A, RCL1, NAB1, OLFM2, EIF6, HPS5, NKAPL, CSMD3, NCAPD3, RGMA, PTPN12, TOX4, MGAT5, PGS1, UACA, NFATC3, PPP4R1, CCT3, SERP1, ZNF532, MFAP3L, ATP6V1G1, MCFD2, IARS1, STXBP2, RAB9A, FOXA2, MVB12B, SPAG4, VPS11, FIG4, APOBEC2, PYCARD, FIGN, UBE2I, SPOUT1, DISP1, FLRT2, SLC35B4, MRGBP, DUSP16, XRCC2, GRK3, MLLT11, VAMP3, INO80, IPMK, CES4A, GCH1, CEP85, PAFAH1B3, SNX10, CCDC6, FBF1, GJC1, AK8, TCEA1, TRNP1, GABPB2, EIF5AL1, SAMM50, IFT46

Column: 41419_2024_6969_MOESM3_ESM.pdf-42-COX15
Genes (87): MAP3K12, PWWP2B, TSEN54, SPIDR, GINS4, AATF, VPS36, ZNF732, NOC4L, SHLD2, FER1L6, POFUT1, TWSG1, PANK1, SPACA6, ANTXR2, FAAP24, SLC25A24, DNAJC7, PLAUR, EXTL2, MAVS, MAP3K7, STK4, HACD2, PELP1, NOD1, SUPT4H1, KLK14, SLC25A13, AIMP2, ZDHHC11, UBA2, UPF1, ARL5B, PRMT5, METTL26, PAM, RAD52, FURIN, MMRN2, RNF167, STAG3, NDUFB1, SREK1, STK11, SMG8, CCDC106, POLR3B, TIMM10, TNFRSF19, SPINDOC, PTPRM, SLC7A8, ITSN1, DYSF, SIPA1L3, CHST10, IFT20, TCAIM, DEDD2, N4BP3, TPMT, AGO4, ZNF606, FLVCR1, PDZK1IP1, ZNF213, ITGB8, FGD3, UNC119, RNF141, CLBA1, IFT70A, SIVA1, UBE2W, AKNA, IQCC, PYCR3, COX7A2, HSPBP1, MTMR6, MSI2, MGARP, MYPN, UTP3, SLC39A9

Column: 41419_2024_6969_MOESM3_ESM.pdf-43-MBD5
Genes (83): RTL8B, GNB1, NOL11, CCDC138, ITGB6, TDRKH, DTX3, CDH24, FBRS, KMT2B, NEIL1, TBC1D8, RIOX2, TFB2M, DNAJC3, MTURN, NUDT3, CD164L2, RNF114, B4GALT1, CCP110, WASL, GBP1, OSGIN2, WDR36, COPRS, DYNLL1, ZNF774, HSPA4, SYK, ZNF750, NME3, PRP4K, MED15, CEP76, ST6GALNAC5, TUBGCP4, SUN1, WIPI2, STK38L, GOLGA7, PNPLA8, PRELID1, NAF1, EMC1, CHERP, CLK3, DMC1, LYPD5, H2AJ, GDI2, MFSD1, LETM1, TGIF2, GRIPAP1, UBAP2L, NDUFS2, TAF1C, INO80D, WRAP73, ADAMTS13, MFSD12, DFFA, TMCO1, FHDC1, SLC39A13, PLEKHM1, PSME4, ICE1, KLK12, OLA1, PDCD10, ADM2, UHRF2, CST6, XRCC3, EXPH5, ZNF451, FRMD5, PLCL2, CYP26B1, KLF6, GNAQ

Column: 41419_2024_6969_MOESM3_ESM.pdf-44-TPRN
Genes (81): PDIA4, PTGER4, DDIAS, ZFP69B, INTS10, PBDC1, E2F4, NSD3, PROCR, ARSI, APC2, FDPS, ZFYVE9, PPIE, SUFU, PDZD2, C11orf87, SLC44A4, SRF, DAP3, ZNF44, PRMT2IP, DMTF1, ATP10D, PBRM1, ARCN1, HACD3, ACADVL, HELLS, ZNF211, DNAJC28, BFAR, KRT10, SLC25A16, CFAP70, LCN2, PHF14, COMMD7, HTT, ANKRD28, KIF21A, GLI3, OPTN, TIAM2, UQCR10, AP1M2, FASTKD2, GINS1, ANXA6, PTEN, MOSMO, CBFA2T2, SAMD9, SIN3A, SAFB, NSDHL, CNNM1, NDUFV3, RNF4, BLTP3B, ITPKC, PSME1, KCTD3, RAB29, COX7B, ANKRD22, H6PD, LIPG, BCL9, CTU2, HELZ2, TGFB2, ZBTB48, TCTN2, EVA1B, MFSD11, RBBP8, PAQR3, KDM6B, PRPF18, ARL8A

Column: 41419_2024_6969_MOESM3_ESM.pdf-45-FBLN7
Genes (82): HDIP1, TRIM21, BORCS6, UNC13B, BTBD7, RRP9, ZBED5, TREML1, ENDOV, TSPAN5, SLC22A5, EHMT2, PEX19, VSNL1, HS3ST6, NRSN2, MDGA1, NUDC, STX2, PRKD3, SERPINE2, AQP9, NDRG1, GALNT2, SNX7, LATS1, TRIM23, ADAM8, RDH13, PI3, RAPGEF2, DHRS1, MIF4GD, SOS2, TTC28, ALOX12, NGEF, DSG3, MORN4, TMCO6, PTGR1, RALGAPB, ERMP1, AMMECR1, ZFAND6, P4HB, CPE, PPP1R18, POP7, TMTC4, FGF5, CLNS1A, PKM, ANKRD13B, IRGQ, ATG7, TPRA1, MRPS5, SLC10A3, COQ8B, YWHAG, PSG6, SLC45A3, RABL6, PPP1R1B, LPAR6, DLX2, PMS1, BRD10, PDE4DIP, BRI3, EML6, UFM1, CLEC2B, ZFP92, C1orf174, PLEKHH1, CCT4, SACK1A, MYL12A, SLC10A6, HOXA5

Column: 41419_2024_6969_MOESM3_ESM.pdf-46-ROCK1
Genes (82): SAP30, RMI1, TADA1, ZMYM1, MRPS10, AKT1, AEBP2, HAUS2, ZMYM2, KIAA1549L, LENG1, DPCD, JTB, HVCN1, ZBTB12, CRELD2, TDP1, KIAA1143, GNAS, DNA2, PPP5C, ARSJ, PLEC, CDKN1B, ANXA2, ZAN, TXNL4A, CAPN5, SIPA1L1, NLRX1, MICAL2, NHSL1, LRFN4, FAM161A, SNAPC3, QKI, HOPX, LYSMD2, DPP8, COG6, IRAK2, MICU2, NTM, NEURL1B, GSK3B, VKORC1, CCDC12, EIPR1, NRG1, ARHGAP22, CSTA, ELAVL2, ST3GAL1, DZIP1, MIX23, PGAP2, MUTYH, ACAT2, ERBB3, ST8SIA1, DUSP9, YJEFN3, TMPRSS11F, CENPT, STRBP, VPS25, POFUT2, NCKAP5, ZC3H18, RNF185, SNAPC2, FH, EPHB6, SVIP, RAP1GAP2, ZNF57, PCDH12, VLDLR, TMEM18, SMOC2, MAP3K4, NCS1

Column: 41419_2024_6969_MOESM3_ESM.pdf-47-PTDSS1
Genes (83): MEX3D, PPP1R12C, ASTE1, TPRG1, ELAVL1, FLYWCH1, APH1A, CD151, PPP1R15A, IFT56, ADSL, LDLRAD3, RFC3, TPP1, EPB41L1, ASIC3, C5orf34, PBXIP1, TIPIN, MYO5C, NIPAL4, ARL6IP6, PAOX, GDPD3, PAK2, PIGG, SPRR2A, ANKMY1, SCFD2, BZW2, UBL5, CSPP1, NOTCH2, ZFC3H1, EEIG1, CRYZ, NPHP4, UGDH, CXCL1, MPDU1, EIF3D, GLYR1, CEP104, DHFR, VARS2, LDOC1, ZNF707, INSR, RBBP8NL, MALT1, RPA2, PPP1R13B, AARS2, LPIN3, SUSD4, TSKU, GBA1, USP3, PNPLA2, MED13, METTL1, SPA17, GCSH, LGALSL, IGFBP7, EMC7, CMTM7, GNA12, ORMDL2, TALDO1, LNX2, KIF3B, MIER3, CORO1A, CDK9, COBL, CEP135, LGMN, GFER, CYB561D1, DIAPH2, RNASET2, DNM3

Column: 41419_2024_6969_MOESM3_ESM.pdf-48-C14orf28
Genes (83): PCTP, CC2D1B, NGLY1, HIC2, BRK1, EEF1AKMT2, ZNF766, ATF2, IDH3B, CYB561, RBM12, DPP7, MXD3, P2RY1, ZWILCH, POLE3, PEPD, BPNT1, CCDC13, SEZ6L2, SNX9, TXNDC11, SLC35D2, SLC35D4, EOMES, RBM41, NFKB1, LAMB2, ADGRD2, CRIPT, CAPN8, CC2D2A, MMAB, SLK, ISL1, S100A10, HPX, PRPF38B, NDUFV1, STEAP1B, RPL36AL, IFNAR1, CYP51A1, CRIM1, PPP2CA, NOMO2, PLPP1, GID4, TUSC3, QDPR, PRSS27, SLC15A4, SLC38A4, OIP5, GJA5, ZNHIT6, CRTC3, EPB41, NEDD4L, TRIM11, WWP1, NOL6, EPS15L1, G6PD, TOE1, CDC42BPA, RUNX1, WHAMM, XXYLT1, NIFK, MINPP1, NOMO3, UTY, DNAJC21, CDC50B, PARP3, TOP2B, RTKN, COMMD10, DDX20, GLB1L3, PSMA7, SLC36A1

Column: 41419_2024_6969_MOESM3_ESM.pdf-49-KDELC2
Genes (85): DNAJC16, JPH1, TULP4, PTGS1, RALGPS2, MLKL, NKTR, NECAB3, TMEM259, MAP2K7, BAP1, RAB18, USP15, EDN2, RPL35A, KLK1, GEN1, C17orf58, TBL2, NOTCH3, PRAF2, MAOA, SEC16A, ALKBH1, CHID1, NEDD9, PUS7L, GPX4, FAM171A2, TRIM68, NFKBIZ, ODF2L, UBASH3B, PPP2R3A, VMP1, STRN3, DCAF6, DNAH9, RCCD1, NFYA, STK38, FAM241A, SDR16C5, SNRNP25, ZNF706, SNX19, KATNIP, CACNA2D2, ORAI3, H1-2, ATG12, RNF10, SENP2, NCOA5, ZNF682, TUBA4A, SNRPE, PLEKHA4, IL18, DECR1, GFPT1, MAP9, USP31, CNOT7, LRP3, PPP1R10, CALML6, LAMP2, HEXD, TRRAP, CHRAC1, MEOX1, ELP5, FBXO33, ARHGAP45, ZNF423, SENP1, PITPNB, ZNF117, XPO4, CDCP1, PLCE1, TIMMDC1, PLEKHA2, PCMTD2

Column: 41419_2024_6969_MOESM3_ESM.pdf-50-TMEM50B
Genes (82): GJC2, ARID3A, ARC, DAAM1, ZSCAN25, AP1M1, SDF2, CDKL2, ERI2, MIA3, RYR1, ATP5F1D, SETD3, TNFAIP3, ITPRID2, COLGALT1, PRR13, USP34, MEAF6, CYP24A1, DHRS2, TSPAN4, SKI, KLHL22, WDR74, L3MBTL2, ARHGEF2, EDC3, RPS10, RUNX2, MED16, ATP7B, DNAJC17, AK2, PGM3, PLEKHG2, ZNF426, MED6, YLPM1, PPFIA3, GNG4, CEP85L, SERTAD4, GPD2, EXOSC1, ORC3, PDCD2, DTWD2, RPUSD3, RNF216, SPATA13, KRT77, KIF13A, ZCCHC3, RHBDD3, DMTN, ATP8B3, KAT7, TIAM1, SNX32, MAD1L1, ZBTB39, SLC35F3, UBAC1, CBLC, DHRS4, KHDRBS3, HS6ST1, GPR63, ROMO1, HUNK, AMT, SLC30A9, RABEP1, OTUD4, UBE2F, NOL10, UBE2O, SRSF10, DCTD, ASCC3, SLC45A1

Column: 41419_2024_6969_MOESM3_ESM.pdf-51-HSPA1B
Genes (83): GAB2, ARMCX2, IER2, FBN2, SMPDL3B, S1PR4, C2CD4C, USP8, XKRX, RGL2, DLX4, HEXA, ENSA, MRRF, TBX6, STIM2, CEP57, BCOR, GBP2, SLC35F2, DOCK9, GBF1, GJB3, DUSP12, WDR45B, EIF3J, TRIM37, ANOS1, CTSA, ZBTB45, FZD1, TAF5L, TXNIP, ZFYVE19, SLC2A5, MAP3K13, DOT1L, ARAP2, FAM174A, SACK1B, MBD4, PSMC3IP, RELT, NDUFB5, DUSP3, YIPF5, ADAMTSL4, EDF1, LUC7L3, MAPDA, SART3, LIFR, DCAF1, INTS7, ARHGAP29, NKRF, SMIM7, KCTD13, PPAN, RET, CYB561A3, IARS2, DRC8, UTP6, RNF223, SRM, CDA, ANP32A, COL17A1, LMO7, WAC, FGFR4, PHAX, MBP, TAF15, DNAJC14, ZNF408, STK36, LMAN2, HTR7, ATOSB, METTL25B, VPS41

Column: 41419_2024_6969_MOESM3_ESM.pdf-52-SRSF11
Genes (82): SLC9A8, BRD3, C6orf132, TUBE1, ZNF692, SYVN1, TPST1, STAT5B, GPRASP3, CEP97, VPS37A, ADAMTS6, ENOSF1, SEC23A, NELFCD, WDTC1, KDM5C, TTC38, LPGAT1, PPFIBP1, SRGAP1, SMARCD2, LUC7L, QRICH1, NUP155, CTDSP2, TIPE3, ZNF165, HACD4, SORL1, OVOL2, GATC, ARL4D, WDR35, DESI2, VPS8, MAP10, LATS2, METAP1D, CMIP, CCDC22, PGAP1, SNX29, HINFP, EPHA1, EIF5, QRFPR, UBXN7, MKNK2, ZFAND5, VPS51, ECM2, ALPK1, TAMM41, MICU1, MYO1B, POFUT3, FAM114A1, C1orf116, NSUN2, RTN4IP1, PGBD1, NOA1, PHF2, PPP3CC, WNT4, TRIM47, SLC66A2, CYB5R4, ZXDC, SHISA5, LANCL1, RASSF9, ACAP2, NHSL3, MRPL36, PSMD10, CKMT1B, USP42, CD47, VANGL2, TAF12

Column: 41419_2024_6969_MOESM3_ESM.pdf-53-LONP1
Genes (83): TUSC1, FSAF1, PVR, FOXC1, POLL, PDHX, DUOXA2, NUP214, SH3RF1, PLAAT4, VPS13C, RIOK3, CDC37, FOXL2, RBKS, HDAC11, LNP1, BICRAL, RASSF4, STARD7, C8orf33, CLIC6, ETHE1, PFKM, PELI3, RBM28, FXR1, CHCHD6, NTMT1, APH1B, YIPF1, LINGO1, PPP1R16A, LRP4, RSRP1, CHCHD4, NPAS2, BCLAF3, PHF20L1, FUNDC1, PBLD, FZD7, PDIA5, COQ3, BCL7C, SAR1A, SRD5A1, CENPM, ACADSB, RABGGTA, TMEM138, CAPN2, RNF11, L1CAM, PSMD8, QPRT, PABPC4L, GANAB, SLTM, EPM2AIP1, ALOX5, FZD10, KCNMA1, DHX34, ACTBL2, BORCS8, TEX15, SERPINB7, TMEM128, CFAP20DC, HCCS, RBPMS, PIGA, YY1, GLI4, H4C8, GPRASP1, CALCOCO2, ZNF701, SEMA5A, LCK, IFNK, SPINT1

Column: 41419_2024_6969_MOESM3_ESM.pdf-54-LINC00294
Genes (80): CARD18, MAPK4, PSTPIP1, CLMB, CLDN9, UBE2V2, IDH2, ZNF724, CLDN4, ENO1, ARFGAP3, IDUA, AP1G1, MSRB1, PROSER3, DAPP1, RBL2, APC, ZNF184, NT5DC3, PIK3C2B, RACK1, PEA15, CEACAM19, ALCAM, ATP2A2, DRC4, WDR77, ING4, ARPC4, ZFP82, ATP5F1E, HEBP2, PSMC2, TOMM5, PAXIP1, KIF1C, CHST15, CMTM4, RBM3, RAB25, PLEKHG3, GSN, OBI1, ITIH5, INO80E, DPH3, ATL3, ATP6V0E1, PHRF1, MAPRE1, LCA5, TMEM237, POLR2K, SMAP1, SEMA3A, UQCRC2, VPS45, RPRD1A, MATR3, TRAIP, PCDHGA11, C19orf53, GGCX, ELOC, POLR3C, TBC1D9, CYC1, GAD1, GINS3, ACKR2, RFT1, NSMF, UQCRB, MINK1, CEBPZOS, LOXL1, TNFRSF1B, GGA2, RPS6KL1

Column: 41419_2024_6969_MOESM3_ESM.pdf-55-SYT7
Genes (83): C11orf58, IAH1, BRMS1L, ACADS, TRIOBP, KANSL3, SH3BGRL, PIP4K2A, MYT1, KCTD20, LSM2, MRPL53, FCHO2, BCL3, AP4E1, RIMS3, ST13, JMJD6, ZNF585A, SLC29A2, SH3BP5L, CIAPIN1, HIC1, SLC25A15, GSDMC, LYRM4, DYNLT4, MSLN, SEC14L5, CAPS2, MON1A, SH2B1, CSDE1, RGS17, TMC4, CAND1, NDUFB11, USP6NL, POLK, MFHAS1, HERC4, CLDN11, UBQLN2, DZANK1, AJAP1, MT1F, MOAP1, LAMB4, IQCB1, TRO, CLCN2, MARK1, ABRAXAS2, TRIM2, CFAP96, CD2BP2, TLK1, STOML1, UCKL1, NCBP3, SLC8A1, NTAQ1, ATAD3C, CHORDC1, CTSB, GOLIM4, FNDC10, SCRN1, CRLS1, SLC26A2, TSLIG3B, SLC52A3, ZNF382, ARHGAP44, GMIP, TCERG1L, PPA2, POLD4, RAVER2, NR2F6, TBL3, TRIM24, CCDC57

Column: 41419_2024_6969_MOESM3_ESM.pdf-56-SCRN3
Genes (83): RAB12, FSTL3, LRRC61, SF3B4, LIN7C, HMGXB4, DPYSL3, HAUS1, MYO1E, BRD8, DGCR6L, TMEM230, SLC6A6, RAD51AP1, ARMCX5, ZNF334, CCDC186, MINAR1, DGAT2, CEP128, MRPS11, IST1, OGFOD3, PHIP, WHR1, SNAP47, ZNF507, SLC25A40, NAA20, NT5DC1, ZNF540, LSM7, ZNF441, RWDD2B, HIP1R, WDR6, COX6B1, CELF1, TLL2, PAX5, CDC42EP2, VEZT, AFG2A, TGFB1, CNDP2, MPZL3, SEMA3D, NGRN, NFU1, FPGT, ALG3, EPSTI1, TSPYL1, CREM, KSR1, MTBP, GLB1L, EMC8, ATRN, H4C9, TIGD5, JMY, NUDT2, URI1, TMEM203, TJAP1, CDK5RAP1, CLDN1, TMEM92, CYBRD1, QTRT1, PIK3AP1, DIXDC1, SH3RF2, CMC2, TRAPPC1, MYCBP2, SECISBP2, ADIPOR2, VPS4B, DDX54, PPP1R8, SLC39A8

Column: 41419_2024_6969_MOESM3_ESM.pdf-57-RGS19
Genes (83): NUDT22, MAGEH1, UBXN8, RITA1, OGFRL1, STYX, COL16A1, ABHD11, P3H1, CCNL1, EIF2AK4, PSMD1, CYB5R5, ELF4, AREL1, STAR, FANCI, NAA40, LENG8, NUP205, PMPCA, CHD1L, CDC16, ERAL1, ARAP3, GAST, VAMP4, SLC27A5, ATXN7L3B, UTP15, DCPH1, DPH5, NMU, CD70, SLC45A4, PRRT4, GOLPH3, SYT11, DENND4C, RIMKLB, SAC3D1, BTBD6, C14orf119, TOP6BL, CBX1, TIPARP, USP48, UBALD1, LGALS9, NECAP1, NRAS, CEBPD, RPS23, OTX1, MRPL16, COX6A1, SLF1, EXOC2, INTS8, RIOK2, SAMTOR, LPAR3, CDC25B, SMAD1, POGZ, EGFLAM, SMIM14, LIMA1, RERE, XRCC4, ATP1B1, RECQL5, WDR75, RNF225, UBE2G2, CCDC24, TMEM94, IZUMO4, RAD1, RAPH1, COQ7, DSTN, ANKLE2

Column: 41419_2024_6969_MOESM3_ESM.pdf-58-ANO9
Genes (81): WDFY1, ACP2, ADPGK, SPCS3, MAP2K4, TBCCD1, PDSS1, SF3B2, SLC16A1, GNL2, EXOSC5, ZNF467, CYB5A, PPP6C, SLC29A3, MSANTD4, ACOT4, PPP2R2A, MROH8, FDX1, PTPN18, TEAD1, TM2D1, SHC4, DHTKD1, TSGA10, WBP1L, CEP19, MBOAT1, KHDC4, SLC71A2, CCDC3, IDE, CLK4, ASIC1, RPAIN, FOXRED2, SYMPK, FCHSD2, GRB2, ISCA2, KRT14, NDUFA5, H2BC26, SLC4A1AP, STYXL1, SACK1F, CPNE7, TMEM135, MED19, ZFP36, CREBRF, VPS33B, FAM3D, EMD, ICA1L, S100A6, LRR1, SERPING1, RANGAP1, RGS20, CCNG2, PARS2, CDIPT, RAMP1, TOR1AIP2, TBC1D8B, ALDH1L1, GSR, PFDN2, NAGS, TRAF3IP2, PROSER2, SUGT1, SLC7A2, ST3GAL3, TTC39B, GAK, ARL4A, AP1S1, GTPBP3

Column: 41419_2024_6969_MOESM3_ESM.pdf-59-NCOA6
Genes (80): SLC38A10, CUL7, ZC3H11A, NID1, SLC20A2, ZFP3, PRRC2B, GLIPR2, POMGNT1, MUC16, PBX3, ZMYND8, TNFAIP2, QRICH2, AFMID, SDR9C7, ZNF844, GPATCH4, SPTSSB, NPTN, LHX4, DVL3, DYNLL2, NCSTN, ZNF438, MTHFSD, QPCT, PMFBP1, GADD45GIP1, ZNF197, CLPP, ZSCAN20, RNF214, BMERB1, ZNF747, IFT43, ADCY4, LRRC42, LAMTOR4, GPSM3, SLC25A44, SUCO, ZKSCAN8, ZNF346, EPN1, FBXL4, EDEM2, RBBP4, ARL15, LZTS2, RC3H2, TXN2, SMIM10L1, FBXL14, PIEZO1, DPY19L4, CEP170, POLR2J3, SFXN3, UBN1, CLDND1, CACNB1, CD9, ZNF687, CRYBG3, ANKRD17, ZNF821, VWA7, PRPF39, HOOK2, ZNF600, MYB, MPP1, PTPRB, MTFP1, FERRY3, XRCC5, TMEM87B, FHIP2B, HM13

Column: 41419_2024_6969_MOESM3_ESM.pdf-60-RUNDC1
Genes (83): NCOA3, ERN1, MYO9A, ANKRD39, GALNT7, AKAP12, KRT40, SAYSD1, RECQL, TMEM200A, UNC45A, ZNF180, IL17RA, TNFRSF10D, ELOVL4, CCDC25, ACVR1B, ZNF142, UEVLD, DOLPP1, ZNF658, PXMP4, FAF2, RAB24, PIGU, NHP2, POLR3H, ARFIP2, STRIP2, UBE2A, NDUFA3, CDH16, WDR13, SPHK1, MCUB, KPNA6, BCDIN3D, TMEM185A, TRIM44, HECTD4, SASH1, FDXACB1, FHOD1, MFSD6, PATL1, SIK2, ALKBH6, VAV2, LSM5, OARD1, TNRC18, VDAC1, VIPR1, HS6ST2, S100A1, NOP2, DMD, SCAMP5, FUBP3, WDR33, CALM2, RXRB, CEACAM6, APBB3, KLHDC10, HEG1, GAMT, MRPL52, ZNF429, EIF4E, NDUFS8, GSS, NCOR2, ARHGAP35, CCDC91, RPUSD2, ANKRD36B, WDR12, ENKD1, CCDC159, FAM3A, ITPRIPL2, CCDC69

Column: 41419_2024_6969_MOESM3_ESM.pdf-61-TTC19
Genes (79): RETREG3, IFNAR2, CAP2, PCGF5, PRMT9, AP5S1, INTU, ZNF511, B3GALT4, CYP2D7, RBM25, LRRC47, CENPK, REEP5, ARFGEF2, PRELID2, KIF17, LSM3, MMP15, ZBED6, PTPRS, MRPL45, GSTM4, GPALPP1, RAP2B, POLR3A, ATP6V0A2, PARVB, ORAI1, RMND1, YIPF3, RPGR, DUS4L, MIB2, MAP2K2, UBE2Q2, CERS2, PEF1, SRRM2, FZD6, ST6GAL1, ZNF75A, KANK2, BRWD3, SVIL, ATP6V0B, WDR89, MRPS14, USP38, CHTF18, F8, LTO1, ORMDL1, GRB7, RUFY1, CXorf38, FAM50A, FGD1, TMEM51, ZNF25, PFKFB4, ZNF596, RBM48, CARF, DENND2B, HCAR3, CCNL2, B3GALNT2, GLI1, UBE2Z, FLII, TMEM150A, MALSU1, LZTFL1, COQ9, ZFYVE28, SEMA4G, XPO7, KLHL28

Column: 41419_2024_6969_MOESM3_ESM.pdf-62-WFDC2
Genes (79): SECTM1, UXS1, RPL36, TPD52L2, INTS2, MAX, CASC3, UGCG, MLLT1, TMEM223, UBFD1, DDI2, THAP6, ADAMTS1, FMR1, ERCC6L2, GXYLT1, MFNG, REV3L, CCDC39, SLC5A8, CTPS2, EMG1, MALL, PIGB, WDR59, TMEM245, OGFR, PUM2, CCDC30, CTNS, TMOD3, TOR1A, COX8A, ANKRD10, DCTN5, TTLL7, ARFRP1, KARS1, CDC40, BAIAP2L1, MEGF8, BCL9L, DNAJC8, CCHCR1, ZNF883, ZNF236, GNB1L, RPRD2, ZFP1, NKIRAS1, B3GNT4, GLE1, KIFC3, CHP1, IL11RA, LY6K, MAN1A2, NIPBL, AK9, SOX2, IRX5, PPP2R5A, CDKN2A, APMAP, PCDHGB7, LTBP3, CFAP57, MIEN1, RASGEF1A, ZNRF1, ADPRHL1, MGST2, GPAA1, AGPS, MAPK3, ZBED2, FGD4, ZNRF3

Column: 41419_2024_6969_MOESM3_ESM.pdf-63-MTM1
Genes (75): BRIX1, RAPGEF5, TFCP2, DEAF1, ABCA10, ACTR10, BANF1, PLB1, GATAD1, LYPD6B, AP4M1, METAP1, NACC2, HELB, KCNAB2, SACK1G, RELCH, CTSH, GAPDH, PHLDA1, HINT2, RIDA, CAMK1D, CAMTA1, TANK, HIVEP1, STN1, MOB1A, CEP15, TDRD3, GDPGP1, PLPP5, HRAS, MRPL54, BAIAP3, DBP, LSR, GALNT1, WDR7, FBXW11, DDX42, ZNG1A, SUPV3L1, S100PBP, DNAH3, CFAP300, LGALS8, EIF3B, CEP290, KLHL6, SETD1A, FAM135A, EIF2D, TCF7, DGLUCY, UBE4B, MRTFA, IFI44L, AP4B1, IP6K1, CDIN1, HTRA1, ACAA2, NRIP3, RNASEH2A, PDCD1LG2, ANGPT4, CNKSR1, PRPSAP1, ORC4, RPS6KA5, ATF6, BCL2, EFCAB6, WDFY4

Column: 41419_2024_6969_MOESM3_ESM.pdf-64-IQSEC2
Genes (81): TAF10, AASDHPPT, ADRM1, PPP1R3F, CDKL1, CFAP119, FAM193B, FASTKD4, IRX2, SHPK, CD81, TLR2, FOXO4, MAGI3, USP9X, INSIG2, PUM1, DAXX, ZNF860, ZNF740, CNNM2, ADCK5, PSMD4, IMPACT, SOWAHC, METTL6, INIP, RIPK1, GPR108, AFDN, SMAD2, TRAF1, FBXO6, TBC1D22A, ATRIP, SMG6, BKGD, ARPC5, NICOL1, CDK6, STARD4, NCR3LG1, CYP27C1, LCORL, NRTN, CPA6, RBMXL1, ADAT2, DR1, CTSF, GADD45G, PHLDA3, GPD1L, SLC39A4, RAB3A, DUSP11, TMEM167B, MRPL18, THRB, FRMPD2, STAM, ETFDH, NIPAL2, ZNF674, VTA1, TPD52, ASB6, HLF, STAT6, SLITRK6, CBLN3, SOD1, CHML, RUSF1, DYRK4, ST8SIA4, FOXK2, FOXP2, TSHZ3, TMPRSS4, BEX3

Column: 41419_2024_6969_MOESM3_ESM.pdf-65-CTBP1
Genes (79): BMP2K, ROM1, CLASP1, TENT4B, PDE4B, AGA, BTN3A2, MAN2A2, STK40, NDUFA13, REEP4, GNL3L, ANKRD13A, LRRC3, SERPINB6, OXER1, SORD, SCCPDH, SUCLA2, CTXN1, SLC38A9, RADX, STAU2, MAPK9, COG1, TRIM46, MDN1, CBR3, MUS81, GSTK1, VAPA, CTSO, URB1, DIMT1, GAL, ADGRE5, VPS54, ANKRD36, CAV1, B4GALT7, ZNF552, DMAP1, TBPL1, LMTK2, EMSY, NCBP1, DUS3L, PTTG1IP, FZD5, RABL2A, DMWD, SKAP2, ANKRD37, ASL, DHFR2, C18orf21, NKAP, NDUFA12, IL32, ADGRG1, NOG, CLPTM1L, TMEM87A, TLN1, ASF1B, PPP2R1B, ZNF28, GRAMD4, LRRC56, CRACDL, TOMM34, PKN2, ITGA1, MCAM, SLF2, KCNC4, HES1, MFSD8, MUC2

Column: 41419_2024_6969_MOESM3_ESM.pdf-66-C15orf57
Genes (84): GTF3C4, RMDN2, RBM17, SGSM2, MTA3, RALGAPA2, NAA30, GALNT6, STX10, FHIP1B, NTAN1, HERPUD2, TRAF3, PEBP1, SCML1, GYG1, DIS3, CEP44, TMOD2, ABCC5, KCNS1, STX7, PADI1, LCLAT1, DAG1, ANKRD36C, SMPD3, PTPN22, COMMD8, UBE2B, RAB5A, ZNF837, SIRPA, THAP9, TRIM55, NBPF3, STRIP1, COPS8, PPARD, TTYH2, FMN1, TMTC3, EXT2, FGR, SRPK2, MTRF1, NSA2, PRKAG1, APOL6, IQGAP1, BCL2L2, C6orf62, RPL3L, ADTRP, FBXO8, MRPL23, DCAKD, NLGN4Y, GNG11, SEC22A, LTB4R2, MESD, HID1, DCAF15, C2orf68, DCAF10, RHCG, HDHD2, KIZ, TMEM41A, PRODH, SEC23B, EML1, NUBPL, TAPT1, IFI27L1, RGS14, PDZD11, TRPM6, ZKSCAN5, CTBS, SMG1, SGTA, PPIL1

Column: 41419_2024_6969_MOESM3_ESM.pdf-67-KDM4D
Genes (81): RAB40B, RHBDF2, ZNF335, GTF2H2, ARFGEF3, PLEKHG1, RNF138, LAS1L, NOC2L, PCNX2, HSD17B4, SLU7, WNT10B, CRYBA1, COPS4, DCAF13, CLCN7, RHEB, PADI4, RPL24, N4BP2L1, HMOX2, LYSMD1, SNRPN, DPM1, TCN2, AZI2, C1orf56, SESTD1, FAM199X, THADA, AKAP10, SNX3, DNAJC6, CD83, ETFB, HIGD2A, NPFFR1, ABHD6, GLCE, SLX9, RDH14, ARL6IP5, AHR, POU2AF1, SUB1, LSM11, HUS1, LEPR, TNNI2, MUC21, CDPF1, TIMM21, RFTN1, ZCCHC2, EIF1B, PPME1, SLC47A2, MOK, MAT2B, MRPS23, ZNF337, PGGHG, B4GALT3, ING3, SKIC3, PTAR1, SOCS1, NCDN, SLC66A3, SPART, TAPBPL, MKRN1, RTN2, ZNF468, CDNF, MSX1, TRIM27, PCBD1, ITPRIPL1, ATP7A

Column: 41419_2024_6969_MOESM3_ESM.pdf-68-PCSK7
Genes (70): POC1B, PRCP, TMEM164, DRD2, TAF6L, DUS1L, TRIM69, ABHD10, ATG10, SAP30BP, NDUFS3, UNC45B, RHBDL1, HRNR, KRCC1, DERL3, AGTPBP1, NSFL1C, FAM180A, KATNB1, RPL34, ADAM15, PLEKHF2, BYSL, GK, MYLK, FCRLA, CARMIL1, KDELR2, MED22, MTFMT, RASA2, POLR3F, USP39, C2orf76, RXYLT1, BRF1, MT1G, PYCR2, FAM193A, UQCC6, ARGLU1, EXT1, JMJD1C, FNDC3B, SSUH2, STK11IP, MAP4K5, MYO15B, STAG2, TMUB1, SH3YL1, NAPG, HIP1, SLC67A1, TRPC4AP, IBA57, PCID2, FILIP1, KLK6, ARHGAP5, FGFR1OP2, FBXW12, AHCY, EPOR, OAT, THAP3, RWDD4, GGN, NECTIN2

Column: 41419_2024_6969_MOESM3_ESM.pdf-69-MECOM
Genes (77): GORASP1, CERCAM, LPAR5, VRK3, EXOC3L1, CCDC51, RRAGC, MAML1, PSMB10, LY6G5B, ARIH1, EXD2, AGL, TRIB1, IPO7, KCNIP2, KLHL7, PIGT, NUBP2, FUT1, SLC12A9, MINDY1, RCOR2, TREML2, RFLNB, MRPS27, PPP1R3G, RSF1, TXNDC16, MYO7A, ATG14, ZNF646, RPS12, DNAJC11, CFAP263, MZT2A, TAF2, LXN, RAB5IF, MAP3K3, NBPF1, CIB1, VPS18, BNIP1, ABHD17B, FKBP3, RAB34, KCNN1, HPCAL1, FEM1C, KMT2D, KIAA0930, WDR41, TXNDC12, RAB2A, FIP1L1, PWP1, TMEM154, HTR1D, NSUN4, ZFP30, DYNC2H1, GDAP1, NFATC2IP, MFN1, WDR46, BTN2A1, CXXC5, HGSNAT, CPD, RAB13, ZFAND2B, RPUSD4, SCP2, MAP7D1, LGALS9B, C3orf38
